Source: Rummagene, which extracts columns of genes from supplementary tables. Genes are given as human symbols even where the study used another organism, and not in the table's order.

Genes (1253): AAGAB, ABCB8, ABCC10, ABCF2, ABHD3, ABR, ACAA1, ACAA2, ACACA, ACAP1, ACD, ACSS2, ACTMAP, ACTR5, ACTR6, ADA, ADAM17, ADAMTS9, ADAMTSL4, ADCY9, ADD3, ADGRA3, ADGRE1, ADH5, ADSS2, AFTPH, AGAP6, AGFG1, AGPAT5, AHCYL2, AHDC1, AHNAK2, AK3, AKAP1, AKAP8L, ALCAM, ALG12, ALG9, AMER1, AMH, ANAPC4, ANKRD13C, ANKRD22, ANKRD36, ANKRD36B, ANKS1A, ANO8, ANXA1, AOAH, AP1G1, AP5S1, APC2, APEX1, APH1A, APPL2, ARGLU1, ARHGAP18, ARHGAP19, ARHGAP21, ARHGAP23, ARHGAP33, ARID4A, ARL1, ARL5A, ARMC8, ARPC5L, ARSA, ARV1, ASB13, ASB7, ASCC2, ASH1L, ASL, ASNSD1, ASPNAT, ATAD3B, ATE1, ATG16L1, ATL2, ATP10D, ATP11C, ATP1B3, ATP5F1D, ATP5MK, ATP5PD, ATP6V1G1, ATPAF2, ATRIP, ATXN7, ATXN7L3, AUP1, B3GNT2, BACC1, BAG5, BANF1, BAX, BAZ1A, BCKDHA, BCKDHB, BCL2A1, BCOR, BEX1, BHLHE40, BICD2, BIN2, BIN3, BIRC2, BLOC1S3, BLOC1S6, BMAL1, BORA, BORCS7, BRAT1, BRCC3, BRD10, BRD3, BRD3OS, BRD7, BSDC1, BST1, BTBD6, BTBD9, BZW2, C19orf44, C1GALT1C1, C1orf122, C1orf159, C1orf21, C3orf80, C5orf22, CAAP1, CAB39, CACNA2D4, CACUL1, CALML4, CAMSAP1, CAPN7, CARD8, CASP3, CBFB, CBR1, CBX2, CCDC127, CCDC136, CCDC15, CCDC25, CCDC28B, CCDC51, CCDC6, CCDC69, CCDC90B, CCL2, CCNA1, CCNB1, CCNE1, CCNJ, CCP110, CD101, CD180, CD320, CD33, CD47, CD83, CDC34, CDC6, CDC7, CDCA4, CDK11A, CDK5, CDK7, CDS2, CEBPA, CEBPB, CELF2, CENPI, CEP97, CERK, CERKL, CGAS, CHEK2, CHERP, CHKB, CHMP1B, CHPF2, CHRAC1, CHST14, CHTF18, CHTF8, CHUK, CHURC1-FNTB, CIAO2B, CIDEB, CIPC, CISD2, CISH, CITED4, CKAP2L, CKS2, CLASRP, CLCC1, CLEC2B, CLK2, CLPTM1, CMIP, CNP, CNPPD1, CNTNAP4, CNTRL, COG2, COG3, COIL, COMMD2, COMMD4, COMMD7, COMMD9, COPG2, COQ2, COQ7, COQ8A, COQ8B, COX19, COX7B, CPQ, CPSF4, CPSF7, CPT1B, CPT2, CPTP, CRACR2A, CRKL, CRY2, CSF3R, CSNK1E, CSNK2A3, CSTF2T, CTBP1, CTDSPL, CTSS, CUEDC1, CUL2, CUL3, CWC22, CWC27, CXCL8, CXorf38, CYP27B1, CYP4F3, DAGLA, DAPK1, DBT, DCAF17, DCAF5, DCAF6, DCBLD2, DCLRE1A, DCLRE1B, DCTN6, DCUN1D3, DCXR, DDHD2, DDI2, DDX10, DDX11, DDX41, DDX55, DDX56, DECR1, DEDD2, DEGS1, DEK, DERA, DFFB, DGKD, DGKE, DGKH, DHCR7, DHPS, DHRS7, DHX33, DHX35, DHX36, DHX57, DMXL1, DNAAF5, DNAH1, DNAJA2, DNAJB1, DNAJB14, DNAJC14, DNAJC9, DOK1, DOK2, DPH1, DPH3, DPM1, DTWD1, DTX2, DTYMK, DUS3L, DUSP4, DUSP7, DVL3, E2F3, EAF2, EBP, ECD, ECE1, EDC3, EEFSEC, EEIG1, EEPD1, EFR3A, EGLN2, EHD1, EHD4, EHMT1, EIF1AD, EIF1AX, EIF2B1, EIF2B2, EIF2S1, EIF3G, EIPR1, ELAC2, ELK3, ELK4, ELL, ELOA, ELOC, ELP2, EMSY, ENDOD1, ENOPH1, ENSA, ENTPD4, ENY2, EOLA2, EPAS1, EPC2, EPM2AIP1, ERCC4, ERGIC1, ERI3, ESF1, ETV3, EXOSC1, EXTL3, EYA3, FABP5, FAM13B, FAM156B, FAM162A, FAM193A, FAM234B, FAM32A, FAM3C, FAM47E-STBD1, FAM78A, FAM91A1, FANCA, FANCI, FASTKD5, FBRS, FBXL18, FBXL19, FBXO31, FCER2, FCGR1A, FCGR2B, FCHO1, FERRY3, FFAR2, FH, FLAD1, FLYWCH1, FNBP4, FNIP2, FOXN2, FOXO4, FPR2, FSTL3, FTO, FTSJ3, FUNDC1, FUNDC2, FUT7, FUT8, GAB3, GALK2, GBA2, GBP2, GCLC, GCLM, GDF11, GET1, GET4, GGA3, GID4, GINS1, GIT1, GIT2, GK5, GLCE, GLIPR1, GLOD4, GLS, GMEB1, GMEB2, GMFB, GMPPA, GMPR2, GNAQ, GNB5, GNL1, GNL3, GOLGA4, GOLGA8N, GOLGA8O, GOLGA8R, GOLM1, GOLM2, GON4L, GPALPP1, GPAT3, GPATCH4, GPN2, GPR34, GPR65, GRPEL1, GSTCD, GTF3C4, GTF3C6, GTSF1, H2AC17, H2AC6, HABP4, HACL1, HACL2, HARS2, HASPIN, HAUS7, HBP1, HDAC7, HDAC8, HEATR5A, HEATR6, HEG1, HIBADH, HIBCH, HIKESHI, HINT1, HIVEP2, HLCS, HMG20A, HMG20B, HMGCL, HMGCS1, HMOX1, HMOX2, HNRNPH2, HOXA13, HP, HPS6, HSD17B11, HSPA1A, HSPA8, HYCC2, IDH3A, IDH3G, IDI1, IER5, IFIT2, IGFBP4, IGHMBP2, IGSF8, IKBIP, IKBKG, IKZF5, IL16, IL21R, IMPACT, INO80D, INO80E, INPP5F, INSIG1, INSIG2, INTS10, INTS4, IQSEC1, IRF2, IRF8, ISG15, ITM2C, ITPA, ITSN1, JMJD4, KANK1, KAT6B, KBTBD6, KCTD13, KCTD5, KHDC4, KIAA0232, KIAA0586, KIAA1191, KIFC3, KLC1, KLF16, KLHL18, KLHL21, KLHL42, KLHL6, KLHL8, KNL1, KNTC1, KRABD3, KRAS, KRR1, KYNU, LACC1, LAMTOR4, LARP1B, LARP7, LAT, LEMD3, LFNG, LGALS12, LIG4, LILRA1, LILRA2, LIMD1, LIN7C, LMAN2L, LMO2, LMTK3, LNPK, LNX2, LPCAT2, LPCAT3, LRIF1, LRP3, LRP5, LRRC14, LRRC40, LRRCC1, LSM10, LSM2, LSM3, LSM7, LTO1, LYPLA1, LYPLA2, LYSMD2, LZTS2, MAP3K1, MAP3K11, MAP3K4, MAPK8, MAPKAP1, MB21D2, MBD4, MCEMP1, MCFD2, MCTP1, MCTP2, MCTS1, MECR, MED14, MED18, MED23, MED26, MED30, MEGF9, MEPCE, METAP1D, METTL23, METTL2B, METTL8, MFAP1, MFNG, MFSD2A, MGAT4A, MGST1, MICU2, MIER3, MIGA2, MIOS, MIS18A, MKKS, MLC1, MLKL, MLXIP, MMP24OS, MON1B, MOSPD2, MPC2, MPDU1, MPHOSPH10, MPHOSPH8, MPND, MPZL1, MRFAP1L1, MRM1, MRM2, MRPL10, MRPL13, MRPL16, MRPL17, MRPL44, MRPL45, MRPL46, MRPL47, MRPL51, MRPS11, MRPS23, MRPS5, MRPS7, MRPS9, MRTFA, MRTFB, MRTO4, MT2A, MTA3, MTFMT, MTHFS, MTMR1, MTNAP1, MTRF1L, MTX3, MUC1, MYC, MYDGF, MYO10, MYO1C, MYO7A, MZT2B, N4BP1, NAA10, NAA15, NAA20, NAA30, NAA38, NAF1, NAIF1, NAIP, NANS, NAPG, NAV2, NBEAL2, NBPF20, NCAPH, NCK1, NCKIPSD, NCOA1, NCOA2, NCOA6, NCS1, NDE1, NDUFA13, NDUFA8, NDUFA9, NDUFAF7, NDUFB4, NDUFB5, NDUFB7, NEIL3, NEK9, NEMF, NET1, NEU3, NEURL4, NFRKB, NGDN, NHLRC2, NIN, NIPA2, NIT2, NLGN2, NME2, NMI, NOCT, NOP16, NPHP4, NPIPA7, NPL, NPRL2, NR2C1, NREP, NSA2, NSL1, NSMCE2, NT5DC3, NTPCR, NUB1, NUBP2, NUDT16L1, NUP42, NWD1, NXPE3, OAS2, ODR4, OFD1, OGFOD1, OGFRL1, OLIG1, ONECUT2, ORC3, ORC6, OSBPL3, OSGEPL1, OSTF1, OTUB1, OTUD1, OTUD4, OTUD5, OTULINL, OXNAD1, P4HA1, PAAF1, PABPN1, PACSIN3, PAK1IP1, PALS1, PAM, PANK1, PANK2, PANK3, PARD6G, PARL, PARP16, PARP6, PARPBP, PATZ1, PCBD1, PCCA, PCCB, PCGF3, PCIF1, PCYOX1L, PCYT2, PDCD10, PDCD5, PDCD6, PDE12, PDE8A, PDLIM7, PDXK, PDZD11, PELO, PEX11B, PEX13, PEX19, PEX2, PGGHG, PGM2, PHF1, PHF10, PHF11, PHF13, PHF6, PHLPP1, PHRF1, PHTF1, PI4KA, PIAS2, PIAS3, PIDD1, PIGB, PIGX, PIH1D1, PIK3C2B, PIK3R3, PIK3R5, PILRB, PIP4K2C, PIP5K1A, PLD6, PLEKHA8, PLEKHF2, PLEKHO2, PLIN4, PLK4, PLRG1, PLSCR1, PLTP, PM20D2, PMF1, PMM2, PMVK, PNKD, PNKP, PNMA1, PNPLA2, PNPLA8, PODXL2, POLR1B, POLR1G, POLR2D, POLR3D, POLR3F, POMP, PPARA, PPARGC1B, PPIL1, PPIP5K2, PPM1F, PPME1, PPP1R10, PPP1R13B, PPP1R8, PPP2CA, PPP2CB, PPP3CB, PPWD1, PRAM1, PRCP, PRDX5, PRKAB2, PRKAG1, PRKAR1B, PRRC1, PSMC5, PSME1, PSPC1, PTAFR, PTCD3, PTGES2, PTGES3, PTGS1, PTPMT1, PUS7, PWWP3A, PXYLP1, PYCR2, RAB11FIP2, RAB20, RAB32, RABEPK, RABGGTB, RABIF, RABL3, RAD51AP1, RAD51C, RAD54B, RAD9A, RALGAPB, RAP1GAP2, RAP2B, RAPGEF6, RARG, RASA1, RASAL3, RASGRP4, RASSF4, RB1CC1, RBAK, RBIS, RBM12B, RBM19, RBM23, RBM25, RCAN3, RCHY1, RCN2, RDH14, RELCH, RELL1, RELT, REXO1, RGL2, RHNO1, RIMOC1, RIN1, RIN3, RIOK1, RIOX2, RIPK1, RMND1, RNASE3, RNASEL, RNF115, RNF168, RNF185, RNF19A, RNF20, RNF216, RNF4, RNF8, RORB, RPA2, RPAP3, RPL35A, RPP25, RPRD1A, RPS6KA1, RPS6KB1, RPUSD4, RRM2B, RRN3, RRP1, RRS1, RSF1, RSRP1, RTCA, RTL6, RTRAF, RUSF1, RXRA, S1PR3, SACK1D, SAFB, SAFB2, SAPCD2, SASS6, SATB2, SAYSD1, SBDS, SC5D, SCAND1, SCFD2, SCML1, SCPEP1, SCRIB, SDK1, SEC11C, SEC23A, SEC24B, SEC61B, SELENOK, SENP6, SEPTIN2, SEPTIN3, SEPTIN8, SERPINB8, SERTAD3, SETD2, SETD3, SETD5, SETD7, SFPQ, SFXN1, SFXN4, SGO2, SH3BP1, SH3GL1, SHLD1, SHOC2, SHPRH, SHQ1, SIRT1, SIVA1, SKP1, SLBP, SLC11A2, SLC12A9, SLC17A5, SLC22A16, SLC25A22, SLC25A32, SLC25A33, SLC25A44, SLC2A1, SLC30A1, SLC31A1, SLC35C1, SLC35D4, SLC35E1, SLC36A4, SLC37A1, SLC41A1, SLC43A1, SLC4A11, SLC4A8, SLC61A1, SLC66A1, SLC7A6, SLCO4A1, SMAD3, SMAD4, SMAD5, SMAP1, SMARCD2, SMARCE1, SMIM10L1, SMIM11, SMN1, SMPD1, SMS, SMURF2, SNRK, SNRNP70, SNRPG, SNUPN, SNX2, SNX30, SNX5, SNX6, SORT1, SOX4, SP110, SPAST, SPATA2, SPCS1, SPPL2B, SPSB1, SRF, SRI, SRRT, SRXN1, SS18L1, SSNA1, SSR4, ST8SIA4, STAM2, STAT5B, STIM1, STIM2, STING1, STK11IP, STK40, STMN3, STRAP, STRN3, STS, STX12, STX3, STYXL1, SUCLG1, SULT1A4, SUN1, SUPT4H1, SUPT5H, SUPV3L1, SURF6, SUZ12, SYMPK, SYNE3, SYNRG, TADA1, TAF1B, TAF5L, TAF7, TAF9, TAF9B, TAFAZZIN, TARS2, TBC1D10B, TBC1D2, TBCA, TBCB, TBCC, TBK1, TBXAS1, TCAIM, TCF19, TDG, TECPR1, TENT4B, TENT5A, TENT5C, TEP1, TEPSIN, TEX10, TFB2M, TFRC, TGFBR1, TGIF1, THAP5, THEM6, THEMIS2, THOC6, THOP1, TICAM1, TIGD5, TIMELESS, TIMM10B, TIMM17A, TIMM29, TIPE1, TIPE2, TIPIN, TLE4, TLE5, TLR2, TLR4, TM2D2, TM9SF1, TM9SF3, TMC6, TMC8, TMCO1, TMEM120B, TMEM126B, TMEM131, TMEM161B, TMEM184C, TMEM250, TMEM69, TMEM87B, TMSB10, TMTC4, TMX3, TNRC6A, TOP1MT, TOR1B, TPCN1, TPCN2, TPRG1L, TRA2A, TRAF2, TRAF4, TRAF5, TRANK1, TRIM13, TRIM14, TRIM65, TRIR, TRIT1, TRMT13, TRMT44, TSEN34, TSLIG3A, TSPAN14, TSPAN31, TSPO, TSPYL1, TTC39C, TTC4, TTC7A, TTF1, TUBB4B, TUBG1, TUG1, TWF1, TXNDC9, TYSND1, U2AF2, UBAP1, UBE2F, UBE2K, UBL5, UBP1, UBR1, UBR7, UBXN6, UBXN7, UNC13B, UNC45A, UNK, UPP1, UPRT, URGCP, USF2, USP3, USP33, USP47, UTP11, UTP14C, UTP15, UTP18, UTP3, UVRAG, UXT, VAMP2, VARS2, VGLL4, VPS13A, VPS13B, VPS18, VPS25, VPS33A, VPS35, VPS54, VRK1, VTA1, WASF1, WBP2, WBP4, WDCP, WDR24, WDR45B, WDR48, WDR55, WDR70, WDR75, WEE1, WSB1, XK, XKR8, XPC, XRCC3, XXYLT1, XYLB, YAF2, YDJC, YEATS2, YEATS4, YES1, YIF1A, YIPF4, YJU2B, YRDC, YTHDC2, ZBTB1, ZBTB11, ZBTB14, ZBTB33, ZBTB34, ZBTB9, ZC3H12A, ZC3H6, ZC3HAV1, ZCCHC24, ZFP36, ZFYVE16, ZFYVE27, ZMAT2, ZMYM6, ZNF101, ZNF107, ZNF12, ZNF200, ZNF202, ZNF276, ZNF337, ZNF33B, ZNF343, ZNF367, ZNF385A, ZNF394, ZNF407, ZNF431, ZNF438, ZNF451, ZNF507, ZNF558, ZNF584, ZNF587, ZNF641, ZNF652, ZNF655, ZNF670, ZNF706, ZNF766, ZNF768, ZNF92, ZPR1, ZRANB3, ZSCAN25, ZSCAN29, ZSWIM3, ZW10, ZXDC
Column: Table_1.XLSX-Down_MX_Fold_-2-Ensembl
Caption: (forward and reverse) generated a specific PCR product. Primer’s information has been provided in **Supplementary Table 1**  Click here for additional data file

Genes (1305): AARS1, ABCD3, ABHD12, ABITRAM, ABRAXAS2, ACAD8, ACAP3, ACOX2, ACP1, ACTL6A, ACVR1, ACVR2B, ADAM8, ADAT2, ADCK5, ADI1, ADK, ADNP2, ADPRS, AFF2, AGO3, AGPAT4, AIMP2, AIRIM, AKAP10, AKAP17A, AKT1S1, ALDH6A1, ALDH9A1, ALG10B, ALKBH3, AMACR, AMDHD2, AMOTL1, AMZ2, ANAPC11, ANAPC15, ANGEL1, ANKFY1, ANKH, ANKMY2, ANKRD11, ANKRD13B, ANKS1B, ANXA4, AP3M2, AP3S1, AP4E1, APBA2, APBA3, APIP, APOBR, APOL6, APPBP2, AQR, ARAP2, ARAP3, ARFRP1, ARHGAP12, ARHGEF10, ARHGEF11, ARHGEF12, ARHGEF9, ARL13B, ARL2BP, ARL6IP4, ARMC7, ASAP1, ASB8, ASCC1, ASCC3, ASF1A, ASF1B, ASPSCR1, ATF1, ATF3, ATF6, ATF7, ATG2A, ATG2B, ATG4C, ATMIN, ATP11B, ATP13A2, ATP5F1C, ATP6V0C, ATP6V0D2, ATXN2, AXIN1, B3GNT5, B4GALT2, BBC3, BBS4, BCL2L2, BLTP3B, BMAL2, BMI1, BMP1, BMP2K, BORCS6, BRD8, BRI3, BRIP1, BRWD3, BTF3L4, BTN3A2, BUD23, BUD31, C12orf76, C19orf47, C1orf162, C1orf52, C2orf69, C4orf33, C5AR2, C5orf24, CABIN1, CABLES1, CAMK1D, CAMLG, CAMSAP2, CAMTA1, CARHSP1, CARM1, CARS1, CBFA2T2, CBX1, CBX8, CCAR1, CCDC124, CCDC134, CCDC138, CCDC150, CCDC174, CCDC22, CCDC61, CCDC71, CCDC88B, CCDC9, CCDC92, CCDC93, CCNDBP1, CCNG2, CCNH, CCNL1, CCNYL1, CCPG1, CCR1, CCSER2, CCZ1B, CD109, CD300E, CD74, CD84, CDC123, CDC23, CDC25B, CDC73, CDK14, CDK17, CDK8, CDKN1A, CDYL, CEP120, CEP131, CEP135, CEP152, CEP19, CEP20, CEP63, CEP78, CEP83, CFAP97, CFDP1, CHAF1B, CHCHD4, CHD1, CHIC2, CHM, CHMP2A, CHMP2B, CHMP4A, CHPF, CHRNA7, CHRNB2, CIB1, CIZ1, CKS1B, CLEC12A, CLEC2D, CLHC1, CLIP1, CLMN, CLN3, CLN5, CLPB, CLPX, CLSTN3, CLTB, CNOT12, CNOT3, COG4, COG6, COG7, COL11A2, COL4A2, COMMD1, COMMD10, COMMD3, COPRS, COPS3, COPS4, COPS5, COPZ1, COQ5, COQ9, COX11, CPEB4, CPNE5, CPNE8, CPPED1, CPVL, CR1, CRAT, CREB3, CRIPT, CRLF2, CRYBG3, CSF2RB, CSNK1G3, CSPP1, CST7, CTH, CTIF, CTNS, CTU1, CUEDC2, CUTC, CUX1, CWC25, CWF19L1, CYB561A3, CYB561D1, CYB561D2, CYB5A, CYB5B, CYB5D1, CYB5R4, CYB5R5, CYFIP2, CYP20A1, CYP2R1, CYSLTR1, CYTH1, CYTH2, CYTH4, DAB2, DAGLB, DBP, DBR1, DCAF10, DCAF15, DCAF4, DCAKD, DCP1A, DCP1B, DCTN1, DDB2, DDIT3, DDIT4, DEDD, DELE1, DENND10, DENND11, DENND4C, DFFA, DGAT1, DGCR2, DGKQ, DHRS11, DIP2A, DLG4, DLST, DNAJC10, DNAJC11, DNAJC16, DNAJC27, DNAJC5, DNASE2, DNM1L, DNMBP, DNMT3B, DNPEP, DOCK4, DOCK9, DPAGT1, DPF2, DPY19L4, DPY30, DRAM1, DRAP1, DRG1, DSN1, DSTN, DSTYK, DTD2, DTNBP1, DUS1L, DUSP10, DUSP5, DVL1, DYNC1LI1, DYNLL2, DYNLT3, DYRK3, DYRK4, DYSF, E4F1, EARS2, ECI1, ECT2, EDF1, EEF1AKMT3, EEF1E1, EEIG2, EFCAB7, EHBP1, EIF1B, EIF2B3, EIF3CL, EIF4EBP1, EIF5AL1, ELOF1, ELP3, ELP5, EMILIN2, EML3, ENAH, ENDOG, ENTPD1, ENTR1, EOGT, ERAL1, ERCC6L2, ERCC8, ERI2, ERMARD, ESCO1, ESRRA, ETHE1, ETNK1, ETS2, EVI5L, EXO1, EXOC1, EXOSC3, EXOSC9, EXT2, F2RL3, FADD, FAM120A, FAM161B, FAM171A2, FAM174C, FAM204A, FAM220A, FAM222B, FAM234A, FAM3A, FAM76B, FANCC, FAR1, FAU, FBH1, FBN1, FBRSL1, FBXL14, FBXL5, FBXO10, FBXO11, FBXO21, FBXO30, FBXO38, FBXO4, FBXO46, FBXW7, FBXW9, FCF1, FCGR2A, FDFT1, FDX1, FEZ2, FGR, FHIP2A, FHIP2B, FIS1, FKBP2, FKRP, FKTN, FLII, FMNL3, FNDC10, FNDC3A, FOCAD, FOXF1, FOXJ2, FOXJ3, FOXP1, FOXRED1, FPGT, FRA10AC1, FRMD3, FRRS1, FRY, FSCN1, FSD1L, FUBP3, FXR1, FYB1, GAB2, GABBR1, GADD45B, GAK, GAL, GALE, GARRE1, GAS2L1, GATAD1, GATD1, GATD3, GBP5, GCAT, GCFC2, GET3, GFPT1, GGCX, GGPS1, GIMAP1, GIMAP2, GINM1, GIPC1, GLE1, GMDS, GNG10, GNG2, GNG5, GOLGA5, GOT1, GPAM, GPATCH2L, GPATCH3, GPHN, GPN3, GPR137, GPS2, GPSM3, GPT2, GRHPR, GRPEL2, GSAP, GSK3A, GTF2H1, GTF3C3, GTPBP2, GTPBP3, GUF1, H1-3, H2AC13, H4C15, HACD2, HAPSTR1, HAUS4, HAUS8, HCCS, HCST, HEATR5B, HEBP2, HERC4, HGSNAT, HIVEP1, HK3, HOXA10, HROB, HSF2, HSPBAP1, HSPE1, IDH3B, IFFO1, IFIT3, IFT122, IFT46, IFT57, IGF2BP3, IGFBP2, IL18R1, IL1RAP, IL22RA2, IL31RA, IL6ST, IMP4, INO80C, INTS12, INTS6L, IP6K1, IQCB1, IQGAP3, IRAK2, ITFG2, ITGA3, ITGA7, ITGAX, ITPK1, ITPKC, ITPR2, JADE1, JUP, KANSL1, KAT14, KAT5, KCNE3, KCNQ1, KCNQ5, KCTD1, KDM3A, KDM5B, KDM6A, KDM7A, KHK, KHNYN, KIF13B, KIF16B, KIF1B, KIF21A, KIF24, KIFAP3, KIFBP, KIFC2, KLC4, KLF9, KLHDC2, KLHDC4, KLHL24, KLHL35, KMO, KMT5C, KNOP1, KRTCAP2, KTI12, LAMP5, LAMTOR3, LANCL2, LARS2, LATS2, LCORL, LETM2, LETMD1, LILRA5, LIMD2, LINGO3, LMF2, LMO4, LONP1, LONP2, LPGAT1, LPIN2, LRBA, LRCH4, LRIG2, LRRC25, LRRC51, LRRC57, LRSAM1, LTBP2, LTN1, LUC7L, LUC7L2, LY75, LYN, LYRM7, LYSET, LZTFL1, LZTR1, LZTS1, MACO1, MACROD1, MAD2L1BP, MAD2L2, MAML2, MANF, MAP1LC3B, MAP2K5, MAP3K20, MAP3K3, MAP3K7, MAPDA, MARCHF5, MARS2, MBD2, MBNL2, MBTD1, MCOLN1, MCRIP1, MCRIP2, MCUB, MDM4, MEA1, MED13L, MEMO1, METTL1, METTL14, METTL26, METTL3, METTL5, MEX3C, MFGE8, MFSD6, MICAL1, MICAL3, MICALL1, MICB, MIEN1, MINDY2, MIPEP, MITF, MLST8, MLYCD, MMGT1, MMP14, MNT, MON1A, MPI, MPV17, MPV17L2, MRGBP, MROH6, MRPL20, MRPL23, MRPL28, MRPL32, MRPL39, MRPL40, MRPL43, MRPL55, MRPL9, MRPS2, MRPS30, MS4A4A, MSL2, MSL3, MT1F, MTHFD2, MTHFR, MTMR10, MTMR14, MVB12A, MVD, MVP, MXRA7, MYBPH, MYO1E, MZT2A, N4BP2, NAAA, NADSYN1, NAGK, NAGPA, NARS2, NAT1, NAT10, NBAS, NBPF15, NCBP2AS2, NCEH1, NCOA3, NCOA5, NDUFA12, NDUFA2, NDUFC2, NDUFS4, NEIL2, NEURL1B, NFE2L1, NFIL3, NFKBIA, NGLY1, NHLRC3, NHS, NIPAL2, NKAP, NKIRAS2, NLRX1, NMRAL1, NOC3L, NOC4L, NOD2, NOP58, NOSIP, NPDC1, NPRL3, NR1D2, NR2F6, NRBP1, NRP1, NSDHL, NT5C3A, NTMT1, NUDT16, NUMB, NXF1, NXT1, OARD1, OAS3, OLFML2B, OMA1, OPA3, ORAI3, ORC2, ORMDL2, OSER1, OTUD3, OTUD7B, OVCA2, OXSM, P2RX7, P2RY2, PAFAH2, PAK1, PALD1, PALM, PANK4, PAQR3, PAQR8, PARVB, PAX5, PBDC1, PBXIP1, PCK2, PCMTD2, PCYOX1, PCYT1A, PDCD4, PDE1B, PDE4DIP, PDE9A, PDIK1L, PDLIM2, PDLIM5, PDP1, PDRG1, PDSS1, PEF1, PELI2, PEX26, PFDN2, PFDN4, PFDN6, PGBD5, PHAF1, PHGDH, PHIP, PHLDA1, PHLDB3, PHLPP2, PHYH, PHYKPL, PI4K2A, PINX1, PITRM1, PIWIL4, PKD1, PLA2G6, PLAGL1, PLAU, PLCB1, PLCG2, PLEKHF1, PLEKHM2, PLPP5, PMAIP1, PMF1-BGLAP, PMS2, PNPLA1, PODXL, POFUT2, POGLUT1, POLB, POLDIP2, POLL, POLR2F, POLR2H, POLR2M, POLR3H, POMGNT2, POP7, POR, POTEE, PPCS, PPDPF, PPHLN1, PPIH, PPIL2, PPM1A, PPM1D, PPM1K, PPM1L, PPP1R12A, PPP1R12B, PPP1R15A, PPP1R16A, PPP1R35, PRAF2, PRDM1, PRDM15, PRKAG2, PRKCI, PRKD2, PRKX, PRMT7, PROCR, PRPF38A, PRPF38B, PRPF4, PRPSAP1, PSAT1, PSD3, PSEN2, PSMB5, PSMC4, PTBP2, PTGER4, PTPA, PTPN14, PTPN22, PTPRA, PTPRG, PTTG1, PUS7L, PUSL1, QNG1, QTGAL, QTMAN, QTRT1, R3HDM2, RAB28, RAB40C, RAB5A, RAB5B, RAB8B, RABEP2, RAD54L, RAI1, RALGAPA1, RAMAC, RANBP6, RAP2C, RBM15, RBM28, RBM41, RBM42, RBM45, RBM4B, RBM5, RBM7, RBMXL1, RBSN, RC3H2, RECQL4, REPS1, RERE, REXO5, RFC5, RFFL, RFK, RFX2, RFXANK, RGS1, RGS18, RHBDD2, RHBDF2, RHOC, RHOT2, RIMS3, RINL, RIOK3, RMND5B, RNF121, RNF138, RNF167, RNF26, RNF34, RNF38, RNF41, RNPEPL1, RNPS1, RP9, RPAIN, RPAP1, RPF1, RPIA, RPL30, RPL36A, RPL37, RPS21, RPS24, RPS27, RPS27L, RPS6KB2, RPS6KC1, RRAGA, RRAGD, RRAS, RTL10, RTL8A, RTN2, RTN4RL2, RUBCN, RUFY1, RUMY3, RUNDC1, RUSC1, RUVBL1, RWDD4, RXRB, RYBP, SAC3D1, SACK1G, SAMD4B, SAMM50, SAP30L, SARS1, SAT2, SCAMP5, SCHIP1, SCMH1, SCN8A, SCYL3, SDAD1, SDCCAG8, SDHA, SDS, SDSL, SEC62, SEL1L3, SELENON, SEMA4A, SENP5, SERINC2, SERPINE2, SERTAD2, SESN2, SEZ6L2, SF3A2, SFMBT1, SGO1, SGSM3, SH2D3C, SH3RF3, SHARPIN, SHC1, SHMT1, SHROOM2, SIDT2, SIGLEC6, SIK2, SIK3, SIPA1L1, SIPA1L2, SIPA1L3, SIRPB1, SKI, SLAIN2, SLC10A7, SLC12A2, SLC15A4, SLC16A5, SLC1A4, SLC20A2, SLC25A13, SLC25A19, SLC25A25, SLC25A35, SLC27A4, SLC31A2, SLC33A2, SLC35A5, SLC35F2, SLC37A2, SLC37A4, SLC38A2, SLC38A9, SLC39A13, SLC39A9, SLC41A2, SLC41A3, SLC45A4, SLC48A1, SLC67A1, SLC7A1, SLCO4C1, SLFN5, SLK, SLU7, SMAD7, SMC6, SMCO4, SMDT1, SMG8, SMIM15, SMOX, SMYD3, SNF8, SNIP1, SNRNP27, SNRNP35, SNRPD2, SNX13, SNX18, SNX20, SOBP, SOCS5, SOCS7, SORBS3, SOS2, SP2, SPATA20, SPIN4, SPOCD1, SPOCK1, SPOUT1, SPTSSA, SRD5A1, SRD5A3, SREBF1, SRGAP2, SRPRB, SRRM1, SSBP1, SSX2IP, ST6GAL1, STK16, STK36, STMP1, STOML1, STRN, STX10, STX11, SUCO, SUV39H2, SYNC, TAF10, TAF11, TAF1A, TAF4B, TANC2, TARS3, TBC1D22B, TBC1D25, TBC1D8, TBC1D9B, TBCD, TBCK, TBP, TCEA2, TCF7L2, TDP1, TDRD7, TDRKH, TEAD3, TECPR2, TFPT, TGFBR3, TGM5, THAP4, THEM4, THRA, TICRR, TIGD6, TIMM17B, TIMM44, TIMP2, TINF2, TK2, TLCD3A, TLK2, TLN2, TLR7, TM9SF4, TMBIM4, TMCC1, TMCO4, TMED3, TMEM128, TMEM140, TMEM14B, TMEM14C, TMEM161A, TMEM18, TMEM185A, TMEM208, TMEM229B, TMEM242, TMEM268, TMEM39B, TMEM41B, TMEM50A, TMEM53, TMEM63B, TMEM63C, TMEM64, TMEM68, TNFRSF14, TNKS, TOB2, TOM1, TONSL, TOR2A, TOX4, TP53I11, TPMT, TPP1, TPRA1, TRAF1, TRAF3IP2, TRAPPC1, TRAPPC11, TRAPPC5, TREM1, TRIB3, TRIM33, TRIM35, TRIM37, TRIM44, TRIM71, TRIM9, TRIOBP, TRIP10, TRMT1L, TRMT5, TRPM7, TRUB1, TRUB2, TSC22D1, TSEN15, TSLIG2, TSPAN17, TSSC4, TTC1, TTC19, TTC21B, TTC31, TTC33, TTL, TTLL5, TUBGCP5, TUT1, TVP23B, TXNDC12, TXNIP, TXNL4B, U2SURP, UACA, UBA5, UBE2H, UBE2J2, UBE2V1, UBE2W, UBLCP1, UBR2, UBXN2A, UBXN8, UCHL3, UCK1, UFL1, UFM1, UGDH, UIMC1, UNC119B, UNC13A, UNC50, UPF3A, UPK3BL1, UQCC2, UQCRB, UROS, USP15, USP25, USP30, USP31, USP32, USP38, USP8, VANGL1, VEGFA, VEZT, VHL, VLDLR, VMA22, VPS13D, VPS26B, VPS28, VPS35L, VPS45, VPS4A, VPS52, VRK2, VTI1B, VWA5A, VWA8, WDHD1, WDR37, WDR4, WDR62, WIPF2, WIZ, WRAP53, WTAP, WWC3, WWP1, XPNPEP3, XRCC1, XRCC2, XRN1, XRRA1, XTBD1, XYLT2, YIPF2, YLPM1, YPEL5, YTHDF1, ZBED11, ZBTB21, ZBTB22, ZBTB24, ZBTB35, ZBTB48, ZBTB7A, ZC3H14, ZCCHC7, ZCCHC8, ZDHHC12, ZDHHC13, ZDHHC16, ZDHHC4, ZFAT, ZFP62, ZFPL1, ZFYVE19, ZFYVE28, ZGPAT, ZGRF1, ZHX1-C8orf76, ZMYM5, ZMYND8, ZNF100, ZNF133, ZNF16, ZNF180, ZNF182, ZNF185, ZNF226, ZNF248, ZNF25, ZNF260, ZNF266, ZNF274, ZNF277, ZNF282, ZNF302, ZNF319, ZNF324, ZNF324B, ZNF35, ZNF362, ZNF41, ZNF414, ZNF436, ZNF45, ZNF469, ZNF500, ZNF519, ZNF526, ZNF561, ZNF581, ZNF609, ZNF614, ZNF616, ZNF618, ZNF621, ZNF628, ZNF649, ZNF669, ZNF689, ZNF7, ZNF708, ZNF71, ZNF740, ZNF746, ZNF777, ZNF791, ZNF816, ZNF865, ZNRD2, ZRANB1, ZRSR2, ZXDB
Column: Table_1.XLSX-UP_MX_Fold_2-Ensembl
Caption: (forward and reverse) generated a specific PCR product. Primer’s information has been provided in **Supplementary Table 1**  Click here for additional data file

Genes (7): BDP1, CRX, ETV4, FLI1, GABPA, NRF1, YY1
Column: fcell-09-731588.nxml--Transcription_factors
Caption: E3330, iRegulon identified 34 TFs capable of binding to motifs represented in Tables 1, **2**  Description of master regulators of differentially expressed genes in response to methoxyamine (MX) treatment predicted by iRegulonLPS + MX downregulated networkETV4GABPANRF1YY1LPS + MX upregulated networkCRXFLI1BDP1

Paper: PMC8488223 (part 2 of 2)
